Gene lists read by software from the paper's tables and supplementary files (Rummagene). Names were converted to human gene symbols, whatever the organism studied; row order is not kept.

Genes (20): FSTL3 TYRO3 BAHD1 OTOF RBM12 RGS21 ANTXR1 EIF4A1 FNDC8 HECTD2 CYC1 ADAMTS18 DOK2 XPO7 DLG1 TCTA AKAP11 NAA11 CCER2 KDM5B
Column: 41588_2025_2141_MOESM4_ESM.xlsx-ST_1-Supplementary_Table_1_Results_of_LOF_burden_meta-analysis_UKB-ICE; 41588_2025_2141_MOESM4_ESM.xlsx-ST_7-Supplementary_Table_7_Carriers_among_cases_and_controls

Genes (20): CHD1L PCDHGA8 CHD2 HECTD2 AKAP11 ATP9A CACNA1B ACOX3 DLG1 RBM12 KDM5B EIF4A1 BRIP1 POLR3GL FNDC8 LGSN OTOF SORCS1 TET2 PTCH2
Column: 41588_2025_2141_MOESM4_ESM.xlsx-ST_2-Supplementary_Table_2_Results_of_LOF_burden_meta-analysis_of_UKB-ICE_and_BipEx

Genes (20): HECTD2 AKAP11 EIF4A1 FUBP1 BCR ATP9A CHD2 TOPAZ1 EXOC3 ANKFY1 MPRIP TAOK2 HDAC4 CACNA1B DLG1 ULK1 USP24 ODF1 USP42 LIMK1
Column: 41588_2025_2141_MOESM4_ESM.xlsx-ST_4-Supplementary_Table_4_Top_LOF-constrained_genes_from_meta-analysis_of_ICE-UKB_and_BipEx

Genes (24): PARP4 PREB SERPINB13 VCAM1 DCAF4 AKR1C3 CNOT12 AKAP11 FNDC8 TMEM42 ZC3H7B NLRC4 HECTD2 ZNF763 SSBP3 PARM1 MAP7D1 PUS7L NDUFB10 CREB1 KCNJ16 IFT172 NEU2 ZNF250
Column: 41588_2025_2141_MOESM4_ESM.xlsx-ST_5-Supplementary_Table_5_Results_of_LOF_damaging_missense_burden_meta-analysis_of_ICE_and_UKB

Genes (21): SSBP3 CREB1 PARP4 FNDC8 DCAF4 ZNF250 CNOT12 PREB MAP7D1 TMEM42 ZNF763 SERPINB13 NDUFB10 NLRC4 IFT172 AKR1C3 HECTD2 PUS7L PARM1 ZC3H7B AKAP11
Column: 41588_2025_2141_MOESM4_ESM.xlsx-ST_7-Unnamed_9

Paper: PMC11985335
